Source: Rummagene, which extracts columns of genes from supplementary tables. Genes are given as human symbols even where the study used another organism, and not in the table's order.

Genes (188): DNMT1, CP, VAMP1, L1CAM, CACNB4, ATR, ATM, AARS1, MPZ, KANK1, TTPA, ATXN8, ATXN7, ENTPD1, SIGMAR1, CYP7B1, GDAP1, PIK3R5, ABHD12, GNB4, FLRT1, SCN8A, KIF1A, AP4M1, PLP1, DHTKD1, SBF1, PDK3, ATP8A2, PLEKHG4, TUBB4A, ARG1, SPAST, ERLIN2, EGR2, OPTN, AMPD2, GNAL, CAMTA1, WDR48, SPG7, FGD4, HNRNPA1, DYNC1H1, CCT5, PRX, CLN8, PNPLA6, SACS, MTMR2, CHCHD10, RAB3GAP2, MAG, PDYN, VPS37A, ITPR1, REEP2, UBA1, HSPB1, PNPT1, AP4S1, KCNA1, DNAJB2, PMP22, KIF5A, TRPV4, FUS, GJA1, SCP2, HOXD10, ATXN2, DDHD1, EEF2, PFN1, TMEM240, AP4B1, ERLIN1, ACTB, RNF216, FIG4, ATP2B3, SLC33A1, SLC1A3, HSPB8, GJC2, FLVCR1, VCP, ASAH1, ZNF592, UBQLN2, LITAF, REEP1, TBC1D24, MED25, MT-ATP6, HSPD1, FA2H, INF2, ARSI, GRM1, WASF3, DDHD2, KIF1C, ANG, THAP1, SOD1, SBF2, TTBK2, C9orf72, BICD2, SPG21, SYNE1, KCND3, DRD5, ATXN10, BEAN1, ABCB7, CHMP2B, WASHC5, ATL1, SMN1, NEFL, MFN2, NPAT, ANO10, CYP2U1, PRPH, TARDBP, ATP7A, WWOX, KIF1B, SLC16A2, RNF170, AP5Z1, DNM2, KARS1, GAD1, MRE11, SLC2A1, FXN, MTPAP, TECPR2, NIPA1, EIF2B5, ANO3, APTX, SPG11, TDP1, YARS1, TRIM2, BSCL2, MAPT, WDR81, NDRG1, ZFYVE26, GJB1, SH3TC2, AP4E1, TRPM7, SMN2, DCTN1, ARL6IP1, PLEKHG5, KCNC3, NT5C2, AFG3L2, ATXN1, LMNA, SPART, SETX, FGF14, ZFR, RTN2, NEFH, ALS2, SPTBN2, ELOVL4, SYT14, ATCAY, VPS13D, GBF1, TPP1, CA8, VAPB, PGAP1, PRPS1, USP8, TGM6
Column: pone.0113258.s001.docx-0-Candidate_genes
Caption: each of these individuals when they were 20–24 years of age (Text S1 in **File S1**)  Supporting information, containing Table S1, Table S2 and Text S1. Table S1. 216 candidate genes for neurological diseases. Table S2. List of nonsynonymous variants identified in four exome-sequenced individuals that are rare (<1%) or absent in all 1000 genomes populations or the exome variant server database in 216 known neurological and neuromuscular disease genes. Text S1. Clinical Case Presentation.(DOCX)  Click here for additional data file

Genes (9): MTPAP, AARS1, TTPA, CAMTA1, KIF1C, KANK1, SH3TC2, ALS2, TARDBP
Column: pone.0113258.s001.docx-1-Gene_Name

Paper: PMC4256290
